Paper: PMC7841439 (part 1 of 4)
Gene lists read by software from the paper's tables and supplementary files (Rummagene). Names were converted to human gene symbols, whatever the organism studied; row order is not kept.

Column: Table_9.XLS-fat-elements
Caption: NN chickens but also differentially expressed between HD and ND chickens (Figure 4E and **Supplementary File 9**)  The distribution of DEGs between HD-vs-ND and HN-vs-NN in the fat  Click here for additional data file
Genes (1643): CHAC1, COL8A1, ALPK1, HPS4, LGALS2, CHADL, GRB14, CEP55, WNT2, FAT3, DSCC1, AMER2, KIF1A, MAPK8IP3, IGSF11, RXFP1, F8, ELAVL4, MYLIP, GRIA3, HPD, FRMPD3, RERG, FGF16, HGD, CCK, CEBPD, PNPLA1, SCN4A, STC2, SNN, MAB21L2, SPAG4, SLC2A2, CDK15, F10, ERI2, ATP2B2, SLAMF1, ETNPPL, PCDHA4, ALDH1L2, KNG1, PTPRO, CD79B, CYP27A1, ZDHHC22, LRRC15, PDE1A, IP6K3, CYP2C8, ADH1C, GDF10, HOXC5, SCUBE2, ASIC2, CD6, P2RY8, GAMT, KIF15, YKT6, SOCS3, NOS1, HTR6, KLHL4, COL4A4, RSPO2, ZAP70, HSPB2, CDH20, LDHA, ERICH5, ASPH, GABRA4, KCNK2, CAT, TINAG, ADRB3, IL13RA2, SH2D1A, SIGLEC1, NRXN1, WNT11, BDKRB1, SAMD15, SETD9, ZNF488, BCAS1, GC, ST8SIA5, VIT, ADAM8, FANCD2, GINS1, DOCK3, TBX1, SQSTM1, SERPINB5, CKM, GLIS1, MUSK, CAPN14, GREM2, ABCA1, CFAP100, CENPK, NFASC, MME, LIMCH1, FMO3, DOK2, GPR139, IRX1, UBE2C, F7, ANKRD1, FBP1, TMEM35B, ORM1, KAT2A, SLC1A1, LRTM2, IL22RA2, FOXA2, ALDH1A1, ACAN, RASSF7, NTNG1, SRPX2, NKX3-1, SERPINA4, CELF3, MTTP, STBD1, MT3, SPINK5, EN1, KCNJ4, SQLE, NPM3, CYP4F22, KCNJ5, PAQR9, ATF3, HSPB1, ADTRP, ISOC1, IL17REL, DOK3, STOML3, NARF, SERPINC1, CENPQ, XCR1, KIF24, DHCR24, TMC3, SATB2, FTCD, TRIM29, CXCR5, DIO2, PCDH7, TRPC6, GFRA4, EXTL3, UTS2R, HOXD10, GCHFR, SMOX, OTUD1, STAB2, KLHL31, IRX2, ALDH8A1, TMCC3, RPL3L, IRX4, FBP2, PITX1, ENPP3, CFAP251, GLP1R, MSMO1, BATF3, TFAP2E, PPP1R3A, GRM3, EIF4EBP1, MYL1, PM20D2, DNAJA4, QPRT, A2M, F13B, ENPP2, CHRM3, DNTT, PLA2G12B, MMP1, RBM20, TTR, GRIN2A, GCK, ZP3, ELN, TAT, CSRNP3, PRELP, FBXO32, MST1R, EEF1A2, PWP2, UNG, CAPN13, NCS1, FMO4, TRNP1, ERCC6L, MAMDC4, CHRNA4, WWC3, F11, DGKD, PTPRU, SLITRK3, PAPPA, ONECUT2, CPXM2, GFRA3, SUSD4, NPTX2, CDYL2, CHRDL2, CLCNKB, CD28, SYNPO2L, EDN2, TENM4, ATP8B3, BEND7, MBL2, HS3ST4, S1PR4, RPH3A, TBC1D9, IGDCC4, COL23A1, PPL, KLHL32, H3C1, ITIH2, PTN, BHLHA15, CYB5A, CLDN15, KCNK18, PASK, TDP2, CYSTM1, SLC37A2, EMILIN3, ARID5A, DUSP28, CASQ2, SLC38A4, OR5AS1, FNBP1, SOX9, HCN2, TF, ITIH3, SLC22A16, FHL2, TNFRSF6B, C3, TTC9, FRZB, TLCD2, LVRN, CCDC3, CTHRC1, KLHDC8B, PFKM, MYH7, SH2D2A, ZBTB9, EML5, HPS5, HTR4, AGBL3, CCL5, SPOCK3, DNAJB1, CITED2, DENND2D, AGBL2, PAPSS2, GRIA1, DNAH7, PNLDC1, GJD3, PDK2, MYH15, ARHGEF4, TCF24, CRABP2, ADAMTS17, SULT1C3, BORA, ADGRB3, HOXC8, RP1, ANKS4B, LRP1B, EPB41L4B, CKS2, PPARG, PNPO, MYCL, PAH, ADGRG4, PITPNM2, DTL, IGF2BP1, RUNX3, CAMK2N1, OSGIN1, PLP1, CST7, SDSL, SLC15A2, C7, ARHGAP19, MTBP, NCF1, FAH, NOCT, CMYA5, AGXT2, KCNAB1, CBLN1, CLDN2, LGALS1, NTMT2, CDC42BPA, SLC24A2, PHGDH, FBLN5, VSTM5, GJB1, MAP7, TCAP, SPIC, HSBP1L1, TOX, UROC1, MYBL1, ELFN1, ARSD, FABP3, STMN3, AVPR2, HSPB7, ENTPD6, GDPD2, PCDHA12, HMMR, MLPH, SH2D4B, ECM1, BCL11B, EPHA1, MFSD2B, PRPS2, TMEM26, MPC1, AMER3, HNF4A, FGF13, MYT1, ARSL, SPRY4, TACR1, CHST8, GPC4, MYC, GDF5, LYZ, THRB, R3HDML, MOGAT2, UGP2, SLC25A47, TDRKH, AMBP, SHH, CYP3A7, CA10, SAMD10, DLGAP2, HPGD, SIGIRR, ASPM, HABP2, TMEM233, ADGB, MYT1L, ASTN2, LRRC52, NMU, TMEM121B, CNTN3, TOPAZ1, ANGPTL3, FSHR, XPNPEP2, KMO, COL20A1, CCNB3, NR1I3, SYNDIG1L, CAPN9, CENPV, MCOLN2, KIF18B, ALDH1A2, STK32A, KRT19, CDH10, CD38, SLC26A4, RAD21L1, SLCO1A2, KRT14, PPP2R2C, SLC12A3, JAK3, KCNC2, TGM4, SMOC1, ACSBG1, CRISPLD2, MICA, SKA3, INHBE, HMGCS2, DUSP5, PHYH, MYBPH, TNC, LOX, PDE8B, SLC38A3, CD200R1, NPTX1, DDC, MRPS30, BPHL, PROKR2, METTL5, ISLR2, CAVIN4, DNAH10, TP63, CFI, NME5, CENPL, LIPC, RAPGEF4, SOAT1, CRK, RGS17, TNNI3K, ABHD2, CXCL14, FSCN2, FMOD, HOXC6, MAP7D2, NSDHL, FANCB, CACNB4, SPC25, RTN4RL1, SLC9B2, CFAP45, FNDC1, ELOVL6, CD59, NWD2, GPR146, COL11A1, RASL11A, RGS22, CENPO, DPYS, DNM2, LNX1, CCDC92, ATP7B, S100A6, CREB3L1, WNT2B, EYA4, RASAL1, ISM1, SLC12A1, MAB21L1, GOLPH3L, CDC6, NAMPT, ACSM3, HMOX1, SAMD12, CYP4V2, APOF, ATP10B, GSTA3, IL17RD, HERPUD1, GPR132, SALL4, CPB2, MINAR1, IHH, NIN, PLEKHG4, BBOX1, GABRD, PPEF2, MYOZ1, SDC4, TMPRSS6, DRP2, MCM3, IRF4, BRCA1, WNT16, FAM180B, FGFBP1, TRAF3IP3, CBX7, GRP, INSIG1, GABRR2, SPRN, CDC45, CAV3, PLLP, IP6K2, RHOB, APOLD1, TNNC2, LRRC7, XIRP1, CCL19, PCDHA3, EXOC3L4, PAX5, PIPOX, DDHD1, DLGAP3, EVL, OTOF, PCDH15, MOV10L1, ZBTB7B, DSCAML1, SLC15A1, PADI3, STX19, TNFRSF8, APOA4, DRD4, GALNT17, RD3L, KIF4A, SOX21, IYD, ITPRID1, CNKSR2, C8B, PLCL1, CFC1B, PLPP4, CD8B, SORCS2, APOC3, CYP2D6, TUBA4A, ACBD7, FBN1, RXFP3, UBE3D, AJAP1, ENKUR, KCNC4, SPO11, FOXE1, RNF186, F9, BCL2L14, TUBB2B, PTTG1, LHCGR, ABHD5, CLDN5, THEMIS, SLC8A3, SMC2, SELENOM, GCNT1, TNFSF4, RRM2, PLIN5, NDRG4, FABP1, GJB5, COL14A1, DNAH9, EXO1, TLCD3A, ZNF804A, MSTN, VIP, SIDT1, FBXL12, C1QL2, CCL4, GYS2, KIF2C, DRC11, AQP4, CLCF1, SERINC2, SLC16A10, TNNI2, P2RX2, HS3ST6, NIBAN1, MYBPC2, PRKAG1, TMEM82, HSD17B2, GHRH, DGAT2, IFNLR1, HGFAC, RANBP17, TNNT3, IL21R, CALCA, C1QTNF8, GADD45B, POU2AF1, RGN, HR, PLA2G3, LZTS3, WNT4, STXBP5L, FKBP5, MYL4, DCLK1, CDHR2, GSDMA, PEBP4, CDCA3, TLE4, GGACT, CD24, SLC35F4, GART, E2F7, GZMM, LNP1, IGFBP1, CAPN3, ABHD3, FGFRL1, IRS1, CD9, GPNMB, NTRK2, SLC23A1, USP18, USH2A, MRC2, GJA9, HSD17B7, NGEF, GAS2L2, ESRP2, FGG, COL1A2, C6, EDN1, MUC1, GRM4, ADRA2C, LRRTM3, NR4A2, FLT3, AK5, SLC7A7, AANAT, FJX1, PRKAR2B, NR0B1, ATCAY, SH3YL1, TMEM158, CLSTN2, LRTOMT, MXD3, DHRS11, SAMD14, F3, PAPPA2, XDH, LSS, TNN, RAB25, B3GNT5, CADPS, TTC29, CLDN19, SLAIN1, KLHL30, HAGH, CRYGN, COL6A6, KPNA7, HOXC9, LAMA2, PDK4, WDR86, FOSL2, CLCN4, SLC27A2, GTSE1, BUB1B, ENTPD3, SH3BGR, SPEG, FABP7, WFIKKN1, CAMKK1, MYLK4, TIFA, TGM3, XK, XCL1, SLC22A3, IL18R1, CCL17, FZD5, GRIK1, MPO, SLITRK4, FAM81A, RTN4R, HFM1, FOXD1, ARSI, AMPD1, NME4, SULF1, ABCC2, PLSCR5, SLA2, IGFALS, TRPV1, MGST1, CNTNAP2, SLC13A3, ASS1, LITAF, SLC6A12, TDO2, GALR2, POLN, HOXD9, ASPNAT, CSPP1, FGD3, KNSTRN, PCK1, PPA1, BTLA, HSD3B7, SLC16A12, CLVS2, CHSY1, ACSL6, SLC12A8, GRID2, CRP, INPP5J, NTN1, MYOM2, MAP6, KCNE3, KIF12, EAF2, TMEM182, CHIA, TMEFF1, MC5R, GSTZ1, BCL6, INA, FOXG1, APC2, NACAD, KL, MSX1, GPRC5A, PARM1, TRDN, TIMP4, SERPINB2, ARTN, GADL1, TTPA, SERPINA9, KLHL17, CIB2, CDK1, CRHBP, APLN, OPCML, S100A10, TMEM200A, MRPS34, NDEL1, SIM2, RACGAP1, MSX2, BRINP3, RSPO1, FAM180A, FAM222A, GPR35, YJEFN3, FOXM1, GREB1L, ICOS, ITGB6, CCNB2, MYLK3, RAB38, SPP2, CORIN, CACNA1S, GAB3, GLRX, SRPX, HIF3A, NDP, GATM, B4GALNT4, PPP1R3C, RCAN1, PSD2, RAB40B, TAFA2, MLNR, GBP7, AHSG, SPNS3, FOXA1, PTHLH, GPC3, FETUB, SCN1A, TNFRSF13B, TTC36, FGF12, SGTB, SPIRE2, CIT, CENPF, GFAP, HOXA9, AGT, CMPK2, KCNJ9, PROC, GFRA2, HTR1D, PCDHAC2, AURKA, PACSIN1, KLHL10, FAM20C, SLC6A6, CTLA4, LRRN3, NFIL3, ITGBL1, MAP2K6, SLN, FER1L6, LAMC3, CHRM2, POLD2, NTM, SHROOM3, ACTBL2, HAO2, FCHO1, CHRNB4, MSC, TDRD6, SGK2, KIF23, DOC2B, UPB1, IL1R2, ZFAND5, FFAR4, GALNT15, KAZALD1, EPCAM, DHX58, STARD5, SMURF2, RSPO4, NT5DC2, DIRAS1, SOX8, GABRP, NR1H4, ATP2A1, COL8A2, PLEK2, VTN, HOXA13, ACSM5, SNX22, TGM2, LGR5, COL4A3, ACE, RHOF, PCDHB15, SREBF2, GCNT4, PIGR, CRNN, ALB, AQP11, TECRL, MAP3K7CL, NCAM2, GABRA2, CHGB, PTGS2, SSTR5, TRARG1, RIPPLY3, ANGPTL4, DGUOK, KIF18A, PIF1, TAP1, CNGB1, KCNK17, NPY, SERPINA3, SEZ6L, KIF14, CYP17A1, EPHX1, MTUS2, GLT8D2, LRIT1, RBM11, RNF144A, PAMR1, ANXA8, RELT, TOP2A, NDST4, KCNA3, CENPW, IGFN1, SRRM4, FREM2, CCN4, PATJ, SHROOM1, ANGPTL1, DPEP1, SDR42E2, SOST, CLDN3, LRGUK, GATA4, ENTPD2, HTR1B, ADAMTS2, RHOBTB1, STEAP4, SLC35F1, DDIT4, WDHD1, NUSAP1, ACTA1, ADRA2A, NOBOX, FGB, LCAT, TBX5, UACA, FSTL5, ADAMTS8, MZB1, MYLK2, SERPINA1, NETO2, CES1, GREM1, THBS1, EDAR, MMD2, WDR64, ESYT3, NOTUM, ENTPD8, CWH43, MID2, NLGN1, TMEM37, SOCS2, CBLN2, TUBA3E, NKX2-3, IGFBP2, MEOX1, ANKDD1B, AGMO, PSPH, INHBB, CGREF1, NRAP, HTR2C, MDGA2, PLIN2, PPP1R1C, EHF, DNAJC22, HSPA5, SGIP1, TNFSF8, OPRL1, MCRIP2, PDE1B, FOXC2, B3GALT1, NT5C3B, TMEM52, WIF1, F2RL1, KLHDC8A, PLXNA4, EPB41L1, DDO, MYADML2, PLK2, RIDA, LECT2, TUBB2A, AOX1, ATP6V1C2, CEMIP, LMOD3, SCN5A, DNASE1, VAMP1, FASN, FAT2, GOLT1A, HCN1, OLFML2B, SORL1, SLCO1B1, WFIKKN2, ZC3H12D, AMY2A, NXPH2, B3GALT2, FOXN4, CIP2A, EPHX4, FADS6, LYPD6, SLC4A4, FANCI, ACTC1, TCF7, DNER, SLAMF8, COQ8A, ASIC4, CDC20, AMN, ADAMTS18, SCRN1, FADS2, MDK, ABHD12B, MATN4, SFRP5, IGFBP5, CDH3, GPR37, ACVR1B, SSTR3, SLC35D3, PROZ, HPX, CCKBR, AGXT, COL27A1, ADAMTSL2, MFAP3L, DNAH5, GPLD1, GPER1, LEF1, CMBL, IDO2, DIO1, PCDHA7, MYOT, DBNDD2, DDAH1, TDRD12, PDGFRL, MAP1LC3C, DKK1, SCD, RAB20, MEGF6, SYT1, AHRR, SEBOX, PNPLA3, HIP1R, GAS2L3, CCL28, RGCC, LRP2BP, DIO3, NEB, BCAT1, NDC80, GRID1, ONECUT3, TMEM72, ANLN, SULT4A1, EOMES, ELMOD1, ITPR3, DRC8, MMP27, STEAP3, LRRN2, BAG3, HSPA12B, COQ10B, ELF3, LRRTM4, CD200R1L, ASCL3, ZP1, UNC119, INSC, CCDC102B, STK31, TMOD4, EMX2, SH3GL3, EDA2R, CREM, HS6ST3, OCA2, TULP1, HS3ST5, FGA, EGF, HOXB9, FKBP10, AOAH, MIOX, SPAG5, VSNL1, GDA, SDC3, TENM1, DNAAF11, EGR2, FST, PRXL2A, COCH, CPN1, CACNG1, SHC4, PTCHD4, P2RY14, ASPG, ALPI, DLX3, TSNAXIP1, CUX2, SCN9A, ABCA12, CCDC80, TMEM63C, PAK1, SLA, IGSF3, CADM3, FLVCR2, RHOBTB3, HOXB3, CYP1A1, POR, GRXCR1, GJB3, NSMCE3, MAPK8IP1, NPPB, TEKT4, GPR55, SORCS1, UPP2, RET, CRHR2, ABCG4, RYR2, HASPIN, CARNS1, ADH6, MAPK10, IL15, INSM2, CKS1B, PLAC8L1, BRINP1, UNC5C, MYB, HTR1A, CYP26A1, TMTC1, SLBP, F2, KCNK12, HSD17B1, SCN3B, GNG13, MLANA, PDE4A, LRRN1, TBX4, AQP12A, HSPA2, FAIM2, PCBD1, HTR3A, ABCG8, PLCXD3, CYP2J2, PLEKHN1, RASD1, SH3BGRL, MYPN, KNL1, FGF22, PLPP1, IGLL1, RBFOX1, LYPD6B, APOA1, SGO2, FCGBP, SERPINA10, BANK1, PGAP4, CALN1, LPIN1, ADGRA1, TMEM121, ACTN2, NCAPH2, HRG, PLPPR5, HSPB8, CCR8, ACACB, SLC9A9, MGAT5B, STRIP2, GLDN, PLK1, LCN8, SALL1, SOCS1, CISH, C5, MATN3, KIF20A, COL6A3, SMPDL3A, VEGFD, PYCR2, IL1RAPL2, VILL, TAFA5, GDF2, ADCY2, DPF3, CNTFR, TENT5C, PRIMA1, NTSR1, RANBP3L, TPX2, CYP7A1, NPAS3, PRR33, DACT2, SERPIND1, UCHL1, KCNG1, CYP21A2, APOA2, CCDC83, PCDHA2, CELF5, NEK2, RUNX2, CRB2, BUB1, TUBA1C, ITIH6, PCDH10, RORC, SDC1, SVEP1, HOXA11, CAMK1G, IKZF3, SHCBP1, TRHDE, ADORA3, HES6, NXNL1, MTHFD2, PLG, GTSF1, DIAPH3, CENPE, CFAP70, PBK, PRKAG3, DOK7, MFAP2, DHCR7, PKIA, TREM2, CRYAB, KPNA2, USP35, CYP11A1, GPR25, CREB3L3, PLEKHD1, ABRA, GRIK4, XRCC4, MAPK6, P3H2, TNFRSF14, MKI67, VWA1, NTNG2, ELAPOR2, KCNJ15, OTUD7A, PSCA, SLC17A8, PMEL, TRAIP, DSP, CCR10, SNCA, LAMP5, IDI1, PSAT1, CRTAC1, MAT1A, TESC, HSPH1, SREBF1, SH2D1B, MATN2, CA3, INSYN2B, NUF2, PDE6B, NTS, TMEM117, SRL, LAMB3, A1CF, BLVRA, GPR68, TTC8, ADAMTS6, STAT4, NIPAL4, S100A9, CDH1, XKRX, RNF122, DRD3, GKN2, HOXD8, ELOVL2, PLIN4, MYOM3, SOX12, MASTL, UBASH3A, ZBTB7C, MEGF11, PRSS12, GRB10, CHST4, NECAB3, HMCN1, SHQ1, TMEFF2, DNA2, SERPINF2, MUC13, MT4, OSTN, NR4A3, PIM3, SERPINA5, COL1A1, EDIL3, CD3E, HTR7, C1QTNF12, PTRHD1, EGR1, CYP4B1, LRRC66, COL2A1, HOXC4, ALPK3, PCDHA13, ITK, MAP1A, AQP5, CCR7, TENM2, TBC1D8, TMEM184A, ALDOB, LACTBL1, SGCZ, SIRT5, FBLIM1, KERA, CD5, PAK6, PTPRZ1, TNNC1, LOXL2, KNTC1, LEAP2, VWA5A, AFF3, GPRIN2, ADAMTSL3, CKAP2, CPAP, MYOD1, MALL, ERBB4, TM4SF4, SACK1D, APOB, NSUN3, CHSY3, KLF15, TOM1L1, KHK, ST14, PCSK9, BCHE, CORO6, NIM1K, CDHR3, AGTR1, FOXO6, ZBTB16, CACNG7, RHPN2, NEFL, SLC1A6, SNCB, HAO1, FANCC, COL5A1, C8A, SLC51A, CRLF1, IGSF10, DEPDC1B, CNTNAP5, LGMN, NUDT12, HAPLN1, SCEL, ADAMTS1, LTBP2, EPHA4, HHIPL2, HAL, LHFPL5, TCHH, ACHE, CFAP99, UPK3A, B3GNT7, TM6SF2, PGLYRP2, PARPBP, MYO1H, TEX30, SERPINB10, STMN1, SCUBE1, NHS, MASP1, CYP24A1, ACKR4, NT5DC3, MELK, THBS4, ANKRD2, FHOD3, VIL1, AOC1, EGR4, CYTL1, CENPP, USP2, CTNND2, ANXA13, NUAK2, CFAP44, CDH17, ADAM19, ACP3, MMRN1, KCNV1, ECT2, RIMS4, SLCO5A1, NEDD9, ADAMTS15, TBX22, TK1, ETV4, ENPEP, HAAO, PRSS23, LHX5, LRATD1, ZMAT4, PRKACA, NOG, E2F2, CNDP1, KCNK15, SLC30A10, RRAD, DHRS9, KRT7, USP53, ADPRHL1, GRHPR, JCHAIN, CKMT2, LRRC4C, EPHA10, TRIM66, CPS1, TYRP1, GNG4, SCTR, SEMA6B, SOX17, ABCG1, APOH, CENPI, IGDCC3, COL24A1, MMEL1, SLC1A3, PCP4L1, UTP4, RUMY1, ATP9A, ASPN, PRKAA2, NR0B2, ARMC3, CNN1, CFAP144, IGSF5, SLC51B, MLIP, CCDC70, GPT2, PCDH12, PODXL2, SLC25A42, DLK1, COL12A1, CDO1, CDKN2A, HOXA10

Column: Table_3.XLS-Sheet1-genes
Caption: 1,218 genes were downregulated in HD chicken compared with HN chicken (Figure 2B and **Supplementary File 3**)  The genes list of scatter plot of DEGs between HD and HN chicken in the liver  Click here for additional data file
Genes (2273): IL18R1, GNAL, PANK4, ITPKB, GALNT3, SLC22A5, IDI1, MYPN, CREBZF, LRRC7, TOP1MT, LGI1, FAM81A, HSPH1, NT5C3B, CABLES1, EDA2R, ASAP2, MSC, ADAMTSL2, CXCR1, PTDSS1, CDC25B, SIDT1, PACRG, SSTR3, ATF4, MST1R, MED13L, PPP2R3B, LTC4S, FNDC7, ERO1A, NUP210L, ICE2, CACNA1G, GUCA2B, CX3CL1, OSBPL6, CSPG4, ATP13A3, IFT80, VEGFD, AKAP9, NOCT, CSF2RB, TRPM1, TMX1, SUSD3, ADAM23, RRAD, PPIL6, IQGAP2, CRYBG3, WDR37, ST3GAL2, KCTD1, INSIG1, PSMA7, CCDC112, ZBTB16, EI24, NPB, HIPK2, TRIM50, PER3, GPNMB, KIF27, CES1, GPT2, ST8SIA4, MUC1, NEFH, CNOT6L, VAV2, HESX1, EMC1, EPHA3, DPT, GLDC, APELA, AMPD3, LCMT1, SLC17A9, DNAH3, SHISA3, PITPNM1, TIMM10B, GSAP, VAMP2, SPIC, DHX58, SRPRA, SLC43A2, GOLGA1, KAT2A, PER2, ESPL1, ASAH2, ZNF236, PYCR2, CKS1B, TIMD4, LRRC56, GNG13, CYP3A4, CEP290, AGXT2, FLVCR2, PIGL, PHACTR1, BTG2, SFSWAP, WDR77, RXFP2, NDUFA8, UBXN2B, NXPH2, RNF19B, NSUN5, CCDC148, DCDC2, FGF1, G6PC2, CLN5, GPR27, TMEM132B, CPS1, REV3L, ZNF143, TUBB4B, NUDT4, KCNE2, ICE1, NACC2, ASB16, SLC4A10, FBXO2, FSBP, ABHD2, PREX2, CNTN1, BEND6, NOXRED1, SLIT1, CDHR5, SOX17, CYP26A1, ACOT8, PDE12, FOSL2, IGFBP2, SIM2, CORIN, SLC22A13, P2RY10, TESC, UBE2J1, RNLS, S100A10, CNTNAP5, GCM1, MYADML2, SLC19A3, RDH16, PES1, RGPD1, PACSIN1, CORO2B, PPP2R2C, MAFB, ACP5, PITX2, AOC1, THPO, FOXG1, UCN, DIO3, ADIRF, ERO1B, ELOVL6, PPIP5K2, CEBPA, GUCY1A1, INVS, CACNA1D, CRPPA, LIPA, SHROOM3, NAA60, FOS, IGF2BP3, LACC1, FBXO30, BCAN, DIPK1A, MMP9, ANO9, S1PR4, LHX8, FSTL3, NSDHL, TAPT1, HUNK, NBEAL1, CERS3, POLD2, TALDO1, ELOVL1, NOL8, MBNL2, LY86, TIPARP, ACTB, SELENBP1, IGF1, SMC5, LRRC19, CEP44, CHRNA1, DOCK5, KIT, RGS6, ARHGEF1, NEDD9, NEK5, SLC6A4, XRCC5, OVCH2, SLC35B1, FNIP2, GUCY2C, MARVELD3, TAF10, CHST15, PLEKHH1, CD28, PRKDC, ERRFI1, ARID5A, BRCA1, PRDM10, SLC12A5, YJEFN3, EN1, GABRA4, DPP4, SLC2A10, KLHDC8B, LEAP2, BST1, DRD3, AKAP5, TAF15, CTSG, ARG2, C5, PPAT, ENOX2, ADGRF4, GJB2, NEBL, GUCY1A2, RHBDD1, TLDC2, TM4SF4, ADAM15, CLCNKB, STAT4, AREG, ACACB, ZDHHC23, MYL4, MAB21L3, SPAG4, CD226, RASD2, PHYKPL, HSP90B1, CFAP44, IGSF10, MZB1, GNLY, EFCAB7, ULK2, BRWD3, KCNA3, THUMPD2, HTR7, GRIN2C, SFTPA1, SLC6A9, ASB9, PHC1, SMIM20, IGFALS, H4C15, RAPGEF4, CHRNA4, KLHL31, BAMBI, ADD3, TLCD1, CORO6, TRNP1, SYT14, CFAP73, PLEKHA2, HSD3B2, ZFTRAF1, FECH, SNX20, VIL1, SORCS3, DUSP10, KCTD16, PRIM2, CTSS, WWC2, CDK6, ACOT7, RRM2, MAPK8IP3, TPP1, NOS2, MLH1, REEP6, PLA2G10, HELB, ZNF367, SGPP2, NELFA, MPP1, CYP8B1, MICA, PKP3, PPP1R15B, TMPRSS13, CLEC3B, FANCC, VAMP1, ADRB1, POF1B, HCK, MTCL2, FMO4, KIF9, SIAH1, SPDL1, NEDD4, TMCO6, YPEL4, KAT6B, GREB1L, MRPL38, ACSF2, TPRN, NCF2, TMEM52, HTR4, ITGBL1, C2CD2, MTHFD2, TTC21B, KMO, RGS4, PLIN5, ATP1B4, PYGO1, ARHGAP24, HTR6, SACK1F, CPE, SPINT1, DMTF1, TOPAZ1, NSUN6, SP5, BCLAF1, ADAMTS5, BCAT1, SLC41A3, ABCC2, ST3GAL3, TXNDC11, MPHOSPH9, DHCR24, ELAVL4, BCL6, ATRNL1, EFCAB14, SCLT1, KLHDC7A, DLG2, CREB5, PRKAR2B, PKP2, RASSF6, PIP5K1B, IFNLR1, SOCS3, TNNC1, BHLHE22, PMM1, CX3CR1, SPATA7, CHADL, FCGBP, PLPP4, PRODH, IL4I1, PLAAT1, BLOC1S3, DDIT4, HID1, SERPINI1, ZFAND5, MYLK3, AGRN, GRAMD2B, PDE11A, AOAH, LDB3, RASGEF1C, NTRK2, OSGIN1, TM6SF1, GREM2, ALOX5, GLRA1, SMPD1, ADAMTS6, ADGRV1, FANCL, NKIRAS2, TNIP2, SAXO2, POLN, CAMK2B, CD72, FCRL2, SLC22A3, ACTN2, MCF2, CCDC170, KAZALD1, MAPK12, CD38, XBP1, SOCS2, PAX5, DIO2, LCP1, DND1, MGST2, POLR3G, TMEM45A, ZAR1L, CPT1A, SIRT3, CIDEC, GRPR, FZD8, FREM3, DCHS1, CDR2, STOML3, C6, RANBP17, VPS54, AP4E1, TMEM67, M1AP, ATP10B, SHISA5, NCOA7, KMT2E, ABHD3, GPC1, SLC47A1, TCEA3, IGF2BP1, BIRC5, CCL4, CLDN10, DZANK1, CFAP45, FAM161B, OPN1LW, TWIST2, MNS1, SRRM4, SHF, CACNA2D1, TMEM37, SRPX2, CRK, MAP3K15, AKR1D1, SLC31A1, MED8, ZNF438, GIMAP1, NKTR, MAEL, KIF26B, MICAL3, ARL2BP, MEIOSIN, CASR, NOP16, ISX, BICDL1, KIF25, SRXN1, GPR37L1, KIAA0408, KIAA0232, EML6, PPFIA2, ADAM8, PRRT3, BACH2, C1QA, GPX1, AGMAT, ETNPPL, DDX60, TTC9, THBS1, COQ10B, MAP1B, ABCA12, LCORL, LSS, TNFAIP2, HTRA1, RASSF2, TRNAU1AP, ATP6V1G3, KCNQ1, ZMIZ1, GPRC5B, TM4SF1, FURIN, PI4K2B, HAGHL, SYCN, ALPL, GLI3, DUSP5, ANXA13, MLKL, C5AR1, CDC20, PIP4P2, TRIM47, ADAMTS15, KCNJ9, ADAMTS19, ASTN2, HSPA2, PEMT, ACER3, SPATA1, CGNL1, MAOA, LMNA, STARD13, INTS6, PCDH7, ADCY8, TRIM63, ZMYM2, IKBKB, KCNJ15, MOV10L1, FAM124B, CORO2A, ALG11, TBC1D32, BTG1, ANKRD22, PLEKHM2, LMLN, NAB2, ATP6V0D1, ATP2B2, CUX2, CADPS, MLXIP, SERPINB2, STUB1, EXPH5, PCSK5, CDKN3, PDP2, CPN2, TEX9, WFIKKN2, NOP2, TSHB, KMT2C, CHRM2, AFG2A, MPC1, SKA1, DPP10, UNC5A, OTOP3, SAXO6, SLC17A5, TOR1B, SLC2A12, FGF14, MARCO, AIFM2, RRS1, BCL11B, SLC47A2, COMT, CCNY, FAM3D, CEP128, NIPAL3, SCN3B, TMPRSS12, ECI2, MTERF2, FBP2, C1QTNF12, FOXP2, UBE2C, KCNT1, IFI27L2, PLXNA2, ADGRG1, CD1B, GPR171, RSPH9, IGF2BP2, SLC12A9, CDHR3, POR, PIBF1, RAD50, DNAL1, CP, TMEM61, HLF, RAB33A, ANG, ZPR1, TTLL1, MID1, ALPK2, LRRC3C, CCDC110, LRRC17, NSD2, GCLC, SMYD1, STAC, RIOX2, CDK3, PCDHA11, TNFRSF6B, IGFBP4, TFPI2, ANKRD55, SASS6, SLC16A3, PTPN21, MYO10, JDP2, POPDC1, UGGT2, LAMB3, RGS1, CALCRL, HCN2, CCDC137, ALK, S100Z, SQSTM1, LRRC58, SLC28A3, PGPEP1, KCNK10, ARMC9, PTN, GFRA2, SOX6, DSP, PLEKHN1, RGS8, UGGT1, GRIN3A, DUSP22, TBX19, PRTFDC1, ENPP6, ZNF831, RASAL1, TIMM8A, ARTN, EOMES, AASDHPPT, ADCK2, ALKAL2, TTC3, DNAJA4, PDZK1, LYSMD3, FAM124A, PLA2R1, PLA2G4B, CCDC91, ACOX1, ENOX1, WDPCP, DTNA, ABCC4, PRDX1, LNP1, CADPS2, NPFFR1, WDR31, ACACA, BBS12, NEU2, AGR3, SLC1A2, NR4A2, SMCO4, HHATL, PPP4R4, SLCO4C1, ACTR3B, TNPO2, CIART, ETFDH, TBX6, ACOD1, LRP2, IL17B, SCAP, TAF4B, RTTN, ENTPD2, ACE2, HRH1, SEL1L3, TRAIP, NUS1, RPAP3, FRMD1, S1PR1, SERPINA3, LMBR1L, SFI1, RAD51C, IGLL1, CCDC14, METTL21C, AGMO, VRK2, HEXD, ATOH8, HAX1, ST6GALNAC5, PAG1, OBI1, TARBP1, FAM222A, SMARCA5, ACSL6, GIMAP5, DNAJB1, TMEM63C, IFI6, SIGLEC1, MPND, PIANP, EREG, METTL4, FTSJ3, GPR156, EFCC1, PFKFB3, GALNT11, CDHR2, LRRC25, CCDC17, NSMF, PPP2R3A, ZDHHC14, HKDC1, SLC52A3, JUN, CEP162, FLT1, MN1, TRIM65, RHCE, DRAM1, KANK1, POPDC2, NR5A1, THY1, SPAG17, ANKMY1, ITPKA, AKAP11, LLGL2, RFLNA, SGPP1, NKX6-2, PRXL2C, KIAA0319, ANXA8, STK39, PGM5, ZFYVE28, CTSA, FGFBP1, NEK3, CLSPN, KIF14, BCKDHB, SC5D, WDR19, ZNRF3, DDO, MAP3K7CL, SPI1, AMY2A, CEP20, MMP23B, KLHL38, NTRK3, TRA2A, METTL13, ANK3, COLGALT2, DHCR7, DDR2, SRSF5, MOCS2, SLC39A8, FAHD1, LEPR, CHN1, PELO, RFLNB, SLC38A1, PPP1R3G, ITGB6, DUS1L, AMPH, MDK, LPIN1, PLAG1, TENM2, SCD, EGR1, HHEX, MLF1, EPRS1, RPGRIP1L, EGR2, ZHX1, BRSK2, HHIP, CREM, THBD, THSD1, HPS3, HSPB8, ANGPTL4, PRMT8, ADCY1, PEX5L, IGSF21, GMNN, ITIH3, TUBB2A, SLC7A5, ERICH1, ROCK2, CFAP210, KCNJ2, GRIA1, SUPT3H, HECW1, PRICKLE2, SLITRK5, DLEC1, B3GALT5, ZNF711, OAT, INPP4B, DCX, TRPM7, GABRA3, SGSH, MOB3C, SMARCD3, IDO2, SMIM3, BTBD17, CEP295, KCNMB1, PTPN5, CIRBP, CTNNAL1, SALL3, ARL10, GRB14, TF, ZNF770, TP53I3, DNAH17, HK2, KATNIP, DNAH7, BAIAP2, BCL7A, PTPN1, SIAH3, KIAA1217, SYNE2, SHCBP1, S100A16, ALPI, SEC24D, ADSL, TMEM120A, MYO1A, FAM149A, NGEF, PLEKHA5, ALPP, DHRS9, ABHD5, RGN, DHX29, SLC7A9, PSMD3, NCOA3, HDAC10, ADAMTS17, RAD54B, LCA5, USP40, FOXN4, LRFN5, HMGA2, SMOC1, AGTR2, NAGA, ITGA2, ANKRD42, TMEM108, RAPH1, OGT, GPRIN2, NPM3, GPRC5A, GPR34, TIGD5, CDH3, TLR4, TASOR, TLE1, MPHOSPH10, ARID5B, GDA, EPAS1, SLC25A15, SLC2A6, VANGL1, ACSS2, CCPG1, FOLR1, SH3BP4, CEP250, CHAC1, HNMT, NAA15, ENTPD7, MATN2, B4GALT7, NLE1, COL18A1, DYNLL1, ARIH1, RXFP3, IL33R, CABP1, CDKL5, PCYT2, MIS12, SLC8A3, RAB11FIP4, NT5DC2, LTB4R, RASEF, IQCB1, HECW2, HABP2, TBCC, USP34, HBG2, ETFBKMT, PXDC1, ZP1, NKD1, HERC4, GJB1, HSPA8, HSPB1, MFAP5, SLC67A1, ZDHHC8, ADAM20, MUSK, AUH, HOXA2, MTHFSD, CSF3, FBXW9, DSG2, ABHD8, ARHGAP21, ESR1, RAD23A, DCLRE1A, PEX11A, PLA1A, SAMD10, ITGB1BP1, FOXI1, NOB1, PGF, DNAH9, SLC25A29, FUT9, FDFT1, CCKBR, PPARGC1A, GMPPA, GLT1D1, SLC25A4, TRIM66, CFAP263, CENPK, CETP, KTN1, ZMYND8, CYP3A7, USF3, PRELID3A, TRIM2, LSAMP, MORN2, TOR1A, KLF6, GABPB1, ALDH6A1, SEBOX, ENTREP1, SLC1A6, CCNB3, SNTA1, SMOX, SLC9B2, L3MBTL3, ZDHHC17, PLIN1, CETN1, USP14, GZMA, EMX1, UBE2E2, DHRS12, WNT2B, TACSTD2, CGREF1, PCBP2, DIP2A, ANKS6, MSMO1, CD180, FDPS, RBM34, NTN4, CD80, DAB1, SPARCL1, WDSUB1, ITPA, TENT5B, VWA5A, SMIM5, PYROXD2, MGAT5B, MRPS30, PLA2G4A, FUT7, CYTH3, DYSF, LRRC49, RAB7B, CMPK2, OASL, EMID1, UCHL1, STC2, SENP7, EDN1, MAN1B1, BRINP1, TRHDE, ATG13, CNPY2, TMEM135, RRP8, LRRC23, BMAL1, GJB5, PCF11, BHMT, MCAM, TMEM214, CD300A, CEP192, BEAN1, NDEL1, MCOLN3, RTN4RL2, MPI, KIF1A, HSPA4L, PCYOX1L, NLGN3, HARS1, RASA4, CCDC57, TRMT9B, OLAH, TAP1, LYG2, SCNN1A, SALL1, TAT, MERTK, CYP4B1, PPA1, IYD, PLXNA4, SLC22A15, AGPAT1, CTDSPL, LPAR5, PRELP, NUBP2, CPNE4, UBTD1, KYNU, CTSB, CYSRT1, LEF1, TDRD1, B3GNT4, CYP26B1, ARRDC2, ERMP1, PAICS, COL24A1, SEMA6B, LAD1, KIAA1755, TPI1, IARS1, RNF152, MADD, AHI1, AFF2, CD14, CERS6, PSMD13, NPFFR2, CHL1, NCAPH2, SFXN1, UST, MINDY4, ASCL1, MAFF, POP1, STAR, CSMD2, LRRC66, KCTD12, ACAA1, TRPC1, LITAF, LGALS3, TMEM163, RALGAPA1, ACCS, TRAPPC8, RIC3, P2RY14, TC2N, IRS4, LRP6, PLK3, CYP51A1, MED6, RNF149, LYZ, DACT2, TUBE1, STYX, RGCC, CACNA1S, STK32A, NAE1, SCUBE3, HEPH, LURAP1L, ERCC5, ONECUT3, RNF212, DRD5, ARHGEF10L, MALL, MOGS, ATAD5, MCMDC2, FGF19, ANKRD31, CHRNG, GIN1, ANGPTL3, RFX3, SNX22, TBC1D9, NR0B1, IL2RG, HSD17B10, MPEG1, ADAMTSL5, ECM2, DOLPP1, IL21R, PDZK1IP1, FRMPD1, CYP7A1, RIF1, RHO, SARDH, RAPGEF2, CCDC88C, HS6ST1, PTAFR, GSG1, ZMAT4, TMEM8B, AMDHD1, OXSM, SLC9A4, SNTG1, SLC5A10, FAR2, UPF3A, INF2, NPTX2, RIPK3, MASTL, DCLRE1C, ADM, SLC2A2, CCDC92, IPO7, DACH2, TOR3A, PLCD3, HBEGF, TCF7, P2RY13, SLC66A1, PTF1A, NHS, PUS10, LHFPL5, DOK5, ADORA2B, CHIC1, BET1, SCFD2, CTSH, SSPN, ANO1, IGDCC4, KDM4C, GRIP2, LRRC20, USP36, WASHC3, UEVLD, KCNK5, KRTCAP3, MYOM3, LNX2, PSMC5, SFTPC, AVPR1A, DOCK11, SLC1A4, SPRY3, TRPV3, ACAD11, VWA3A, PARD6A, CXCR4, ABHD12B, SLC4A4, RRP12, PLXNB2, ESCO2, KIF18A, DAAM2, B4GALT6, NR4A3, TGFBI, GHSR, OPRM1, FMOD, ANKDD1B, SRBD1, PCNT, FOXS1, PLN, NXNL2, PITPNM3, LRRC34, UBE2L6, SPEF2, BPTF, SLC33A1, GRM2, RND2, HMGCS2, SLC2A9, KCNB2, AR, ANO8, SYCP1, MCTP1, THBS2, DYNC2I1, ABCG1, NUAK2, ACOT12, ARID2, CFAP251, DNASE2B, PKIA, IRF4, SHMT1, A2ML1, SLC27A4, THSD7A, IL22RA2, DOCK3, ADH6, MVB12B, GMPR, FCER1G, POT1, ATF3, SRGAP3, ANKRD33, CTPS2, CCR9, ZNF608, ITGA6, SERPINF1, MOGAT1, ASPG, ZFHX4, BGLAP, TRPM3, CXXC5, MLLT3, PIGU, IP6K2, TMEM9, FOXO6, RYR3, CKAP2, COL4A5, RBPJ, HPSE, MBOAT2, BLTP1, ANKRD10, DSCC1, ALAS1, PCDH15, ANKRD33B, CAMK1D, CD8B, HMOX1, ZNF644, MYCBPAP, SLC31A2, SLC25A30, MXD3, FBXO5, CMKLR1, NIP7, ITGA4, LUC7L3, CRABP2, EVC2, ZCCHC8, USP18, ATR, UNC5D, ASPN, ERICH5, BYSL, KBTBD11, ADA2, LRRTM4, PRAP1, CCR6, PLSCR1, RSPH10B, ABHD17A, NCKAP5, FGD3, SLC25A39, CYYR1, CCK, ST8SIA6, PIF1, TECR, LAMA3, EIF6, PARP6, CEP57L1, YTHDC1, DIRAS1, KAT2B, ZFC3H1, SYT1, ZBTB2, PRUNE1, FABP6, MAK, CEP135, CH25H, ACOX2, SLC25A47, PSMD2, ARNT2, LDLR, CABIN1, ENPP2, TCFL5, TPTE2, TAAR1, TMEM35B, SLC26A3, PLCH2, TUBA4A, NCEH1, IGF2, PDX1, RAB3IL1, COA7, ASCL3, AACS, APLN, EHHADH, SEMA3C, ELP6, MAP9, SDF2L1, FKBP5, FLVCR1, CARHSP1, PDK4, KIFBP, PRRG1, MPP3, TARP, KLHL14, FAM184A, NAPB, KCTD18, SDR42E1, WDR86, MEF2B, METTL24, PCP4, ZBTB38, ANAPC16, NPAS2, THRSP, BASP1, VSTM5, ZFAND2A, SHH, USP24, WFDC8, PLK1, CDKN1A, SCG3, ENTPD1, STYXL1, SPON1, FMO3, SLC2A1, ENTPD5, B3GNT2, MORN4, SLF1, PCSK9, CD40, GADL1, SLC5A6, PLIN2, NEK1, GPR52, EEF1A2, CCNG2, HADHA, LAPTM5, ADH1C, TEX11, JAKMIP3, CFTR, KCNJ16, PPFIBP2, STRIP1, GUCA1A, TMEM116, MMS22L, SH2D4A, LZTS3, KCNJ8, NME1, LPAR3, PHLDA1, WDR25, THEMIS2, TRAF3IP2, VSIG4, WIPI1, ZKSCAN7, ALS2CL, MIEN1, CA4, NOTUM, RTEL1, SRGAP1, B3GALT2, TUBGCP6, HHIPL2, RAB38, RCAN2, DOK1, GALNT16, ANXA6, DNAJA1, RIPOR2, AKR1B1, POC1A, SACK1D, TCN2, XKR9, DPF3, NOXO1, NMRAL1, KCNT2, DNASE1, MSLN, BCL2L14, SLC6A17, TK1, DKK2, TFPI, DYTN, ODAD4, TMEM171, C1QB, HTR2A, IL13RA1, ASS1, SERPINA10, CHD1L, N4BP2L1, CCL1, UNG, ALDH18A1, MSRB3, ATP6V1C2, LRRC52, SLC16A5, TCF7L1, GOLGA4, LFNG, PPM1L, TBC1D31, UCK2, WDHD1, HLA-DRA, PCYOX1, FAM117B, ATXN7L1, GGT1, CSRNP3, SLC35E4, SIPA1L2, MMP1, USF1, TTC14, CHST7, KCNJ5, ZNFX1, YME1L1, KLF9, TOR4A, HECTD2, NREP, GPX2, PARD3B, FOXE1, AMN, CRY1, TLX1, ANGPT2, MEOX1, RAMP3, MYO3A, CA5B, HTATIP2, CHIA, KLHL41, GCLM, CNNM4, CISH, HUS1, CRIP1, FAR1, PSTPIP2, PM20D2, UNC13A, KIF20B, RGS2, B3GNT7, IKBKE, STARD4, STRIP2, TRPC5, ORAI1, CTBS, MXD4, H3C1, DPP7, PACC1, CTPS1, H2BC17, MMP28, DENND4C, PDS5B, SLC11A1, TRPM8, CDH23, TJP3, ACSL5, NIPAL4, COL13A1, CYP2D6, CHCHD10, NPR2, VAPA, RETSAT, GCNT7, HPS6, KCNJ4, PPARG, JPH1, YWHAG, BPIFB6, ACOX3, TRPM5, HEYL, ABCF2, HAUS3, SYT16, RBBP8, NR1D2, RNPC3, APBB1, ARSH, NOX5, NR3C2, SAPCD2, HYOU1, MT3, SPEG, BCL2A1, NFYB, AMER2, TECTA, ARHGEF26, MTTP, NOX3, NDNF, PDGFRL, NR5A2, CELF5, NT5C3A, DEPDC7, RASSF9, COL9A3, MTHFR, FAM20C, DUSP8, PRR7, CHRM4, PSD2, FHL2, ZMYND11, TCEANC, STXBP6, TBXAS1, SARM1, CACNG7, RHPN2, SLC35G1, IL7R, KBTBD12, DUSP16, NFKBIA, XCL1, DIPK1C, VPREB3, TTLL7, KCTD15, GDPD1, MYCL, NRROS, LYPLA1, TGM4, SMARCAL1, IFFO2, CLIP4, TNFRSF21, PSAT1, RAB4A, HTR1D, CSTF3, PSMA5, SLC26A5, SCUBE1, CIP2A, DENND3, FASTKD1, HMCN1, LAMB4, GLRA2, LDLRAD4, SLC13A2, SLC19A1, FAM114A1, RSU1, LGI3, SLC7A11, ABCG8, SLC4A9, SPATA4, RAD51AP1, SNPH, TMEM41B, PLCD1, OBSCN, DUSP4, IL1R2, LEKR1, OTOA, ABCA7, FKBP9, TKFC, GAB2, ALDH3A2, SYBU, SLC26A8, YARS1, MTR, MYRIP, GLRX, TMOD2, SLITRK3, EFCAB5, DUSP11, PLCD4, PPRC1, CHAF1B, SDR42E2, TARS1, ISM2, AEN, LRRCC1, PATJ, PDE1A, CCDC141, STMN3, CXXC4, CSRP2, TRMT13, FREM1, SLAMF8, TBC1D19, GBE1, PLEKHA6, SAMD12, RIMS2, AARS1, BATF3, IRF8, LAMC3, GFRAL, IRF9, INHBA, SRSF4, SCN4A, COL1A2, MC5R, STC1, RAB20, WNT6, SLC2A5, PTPA, DNAH10, ASPA, ABCB5, MVD, PPEF2, ATP1B1, CCDC13, EFHC2, ROBO1, VILL, PIK3CA, KCNMA1, CNNM1, CRISP2, DIP2C, POLE, FAM8A1, EEA1, BPI, BAG3, LRCH1, POLQ, PLEKHH2, SREBF2, EEPD1, TMEM161A, CPLX2, ENO2, CMTR2, TPPP, BLOC1S1, LPL, FCHSD2, GRB10, FAS, FKBP10, INA, ADAP2, BEND4, GRB7, PPP1R16B, RSRC2, NR1D1, MUC13, MET, ANKRD26, RGS5, HTR1F, CDKN2B, GCHFR, IMP4, VSIG10, NCALD, ANK2, PLPP7, SCNN1D, PTPN3, CTNNA2, APOLD1, FGGY, ARHGEF37, ACADSB, RAD51B, MPP4, PCTP, SPRED2, ZHX3, ECM1, PASK, ARHGEF4, FASN, AQP5, PRDM5, BCOR, FAM151B, HOMER2, LIPG, ANKRD60, SMC6, F8A3, LECT2, ARHGAP18, PID1, MFGE8, SLC35F3, INAFM2, KIAA1958, PCK1, SGO2, CYSLTR2, APOA5, TUT7, RECK, ABCA9, SYN3, RAB31, ZNF518B, DOK2, DDX47, IFT54, SLC6A2, TERT, TEF, SIDT2, ATP1A1, CYBB, MPLKIP, MMP7, ITIH5, TDRD6, SAMD4A, DEF8, SLC25A44, SQLE, ST6GALNAC1, ACBD7, CRYBA2, PRR15, HOMER1, CASP14, CEP97, MINAR1, SYNE3, GFRA3, ADAD1, FMO5, SLU7, ABCB11, SMC4, KLF15, RESF1, CACFD1, CFAP58, LRRC39, CNTF, CNGA4, NPC2, CDCA3, RIMKLB, CPPED1, RIMBP2, CPT2, ITIH6, RGS12, MYC, MED12L, LZTFL1, CYP21A2, SACK1A, TUBA4B, CCDC18, NRSN1, BRCA2, CENPV, UNKL, CEP78, ACTA1, APLNR, UTP4, PRLR, BTBD8, TMEM229B, CARMIL1, JUND, CDC45, ARHGAP8, TULP1, HAVCR1, CMTM8, CCR8, SCEL, ZC3HAV1L, KREMEN1, SH3TC2, DSCAML1, ADRA1B, STARD9, SLC25A6, GPR155, MIDN, ASTN1, ST3GAL5, CRYGN, MMACHC, FRY, ZRANB3, PDE6C, SCTR, EIF2S2, MLPH, PNPLA4, REG4, TDRD15, ZNF592, MIOX, TMUB1, USP13, GUCY1B1, PPM1H, HAUS8, TSKU, TP53TG5, CAPSL, PHLDB2, PNPO, OTUD1, HERC2, SLC22A31, ALB, FBXO41, SLC20A1, EIF3E, MYBBP1A, PPEF1, GBP7, ZAR1, MTCL1, NCF4, RCSD1, FAM171A1, C1QC, FKBP1B, UNC119, IGSF1, ZYG11B, AP1S3, SPINK7, DENND2D, N4BP3, ADCY3, MAPKAPK3, ATP13A5, HSD17B4, LAPTM4B, FER1L6, STAP2, MEA1, FUCA1, C1QTNF9, MYO1B, PCMTD1, CLU, PPIL4, VEGFC, NCOA4, CHRDL1, NFIA, EPHA1, APOF, MKI67, DDA1, AKNAD1, PDPR, TRPA1, ZNF662, LIMK2, IL1B, NOS1, FXYD6, PAQR7, OSBPL3, BAZ2B, USH1C, RMDN1, EVI5, PBK, KIAA0753, AGXT, ARHGAP28, C3AR1, PNISR, BLTP3B, BEND3, SLC7A3, MYH7, GCNT1, PDILT, CNTRL, ITPR3, PAN3, CYP1A1, AGPAT4, YPEL2, SLC6A12, ADRB2, LTBP2, CCDC125, TAFA2, MAP2K6, TMPRSS11F, MAMDC4, HSPA5, IQSEC3, HSD17B7, MEGF6, MT4, OGDHL, TLR5, ZNF395, SIRPA, TRPC7, ARHGEF10, ADGRG2, KCNE3, SCNN1B, TMEM106C, SORD, PDE4B, DENND1B, PSME4, FOXO3, H3C10, LRRC3B, VWA8, PLCB4, SETD4, GSK3B, SV2B, AMPD1, ST6GALNAC2, HLA-DMA, SHLD2, TRANK1, BUB1, HSPB7, PHLDA2, CAPN5, TNFRSF8, FHOD3, NID1, PC, TNFRSF10B, ZNF827, CR1L, CMTM7, GP1BA, QTGAL, CDC7, PPP1R3C, SDHAF1, LRG1, HSP90AA1, PGRMC2, ACSBG2, TERB1, CNR2, VPS37B, PLXDC1, COL25A1, CASP2, ABHD6, SSTR1, TBXT, ERI2, ANKRD9, SAMD11, ZBTB35, FAM76A, CYB561, GFRA4, HGH1, NFIL3, SDCBP2, APOA4, ATAD3A, UACA, LDHB, CLK4, ADAT1, FIGN, RGS16, MID1IP1, ANKDD1A, SRL, GATM, NFX1, FAIM, PDE8A, TAC3, NEGR1, ATP6V0B, COL1A1, VGLL1, ACLY, TEX14, TLL2, FGF23, LRP11, ASNS, DRC3, THSD7B, PIK3AP1, IFI30, KIAA1549, MCRIP2, PAPPA, MFSD2A, DNAJC2, MTBP, GPR18, CERT1, TP53INP2, PREPL, HS1BP3, CYP17A1, IQUB, HMGCLL1, NPTX1, CNGA2, GABRB2, PSMD1, TOX2, PFKFB4, PAFAH2, SDC4, B4GALNT3, KCNS3, GJA1, FABP1, SVEP1, PROZ, PCP4L1
